Paper: PMC12887701
Gene lists read by software from the paper's tables and supplementary files (Rummagene). Names were converted to human gene symbols, whatever the organism studied; row order is not kept.

Column: Supplementaryfile2.xlsx-Table_S9_Gene_SNP_ChordPlotData-Unnamed_2
Genes (169): ABHD16A, ABHD17A, ADCY3, ADGRL1, AIF1, APOC1, APOC2, APOC4, APOE, APOM, ATP6V0A1, ATP6V1G2, ATP8B3, BAG6, BCAM, BCDIN3D, BCKDK, BDNF, BIN1, BLOC1S3, C1orf167, C6orf47, CAMKV, CARD9, CBLC, CCDC61, CCHCR1, CDHR4, CDK10, CDSN, CHMP1A, CHTOP, CLASRP, CLCN6, CLPTM1, CLU, COASY, CSK, CSNK2B, CTXN1, CYP1A1, CYP1A2, CYP27C1, DDX39B, DNAJC27, DNLZ, DPEP1, ELAVL3, EML2, EPOR, ERICH3, EVI5L, EVX1, EXOC3L2, FAIM2, FES, FPGT-TNNI3K, FTO, FURIN, GDF15, GEMIN7, GIPR, GPANK1, GPR4, GPSM1, H1-4, H1-6, H2AC6, H2BC5, H4C3, HDDC3, HFE, HIF3A, HLA-DQA1, HLA-DRB1, HOXA10, HOXA10-HOXA9, HOXA11, HOXA13, HOXA7, HOXA9, HOXC4, HOXC5, HOXC6, HOXC8, HOXC9, HSD17B1, IGFL1, IGSF23, ILF2, INKA1, INTS3, IP6K1, KAT8, KLF16, LMAN1L, LRRC25, LRRC8E, LSM4, LY6G5B, LY6G5C, MAN2A2, MAP2K7, MCCD1, MICB, MLX, MTHFR, NAGLU, NCKAP5L, NCR3, NECTIN2, NKPD1, NOVA2, NPPA, NPPB, NPR1, ODAD3, PGPEP1, PILRA, PILRB, PLCG2, POU5F1, PPP1R37, PRC1, PRKCSH, PRRC2A, PRSS36, PRSS8, PSMC3IP, PSORS1C1, PSORS1C2, PVR, QPCTL, RCCD1, RELB, RETREG3, REXO1, RGL3, RPS12, SCARA3, SLC18B1, SNAPC2, SNAPC4, SNAPIN, SNRPD2, SORL1, SPATA2L, SPATA33, SPDYE3, SWSAP1, TCF19, TGFBR3L, TIMM44, TMEM18, TNNI3K, TOMM40, TRAIP, TRAPPC6A, TUBG1, UBA7, UNC45A, VKORC1, VNN2, VPS33B, VPS9D1, ZNF276, ZNF283, ZNF296, ZNF404

Column: Supplementaryfile2.xlsx-Table_S15_Gene_Summary_Rank-Unnamed_12
Genes (39): ABCA1, ABCA2, ABCA7, ABCC8, ABCG1, APOA1, APOA2, APOA4, APOA5, APOC1, APOC2, APOE, APOM, CAV1, CLU, CPT1A, GPIHBP1, GPLD1, LDLR, LDLRAP1, LIPA, LIPC, LPL, LRPAP1, MFSD2A, NR1H2, NR1H3, PDX1, PIK3CG, PLA2G10, PSEN2, SCARB1, SIRT1, SLC16A1, SNCA, SOAT1, SOAT2, SORL1, TREM2

Column: Supplementaryfile2.xlsx-Table_S15_Gene_Summary_Rank-Unnamed_19; Supplementaryfile2.xlsx-Table_S15_Gene_Summary_Rank-Unnamed_24
Genes (30): ABCA1, ABCA2, ABCA7, ABCC8, ABCG1, APOA4, APOA5, APOC1, APOE, APOM, CAV1, CLU, CPT1A, GPIHBP1, GPLD1, LDLR, LDLRAP1, LIPA, LPL, LRPAP1, MFSD2A, NR1H2, NR1H3, PIK3CG, PSEN2, SCARB1, SIRT1, SNCA, SOAT1, SORL1

Column: Supplementaryfile2.xlsx-Table_S17_Top_DGE_Pathway-Unnamed_2; Supplementaryfile2.xlsx-Table_S19_Compounds_All-Unnamed_3
Genes (79): ABCA1, ABCA2, ABCA3, ABCA7, ABCB4, ABCC8, ABCG1, ACTB, ADORA1, ADRA2C, AGT, ANGPTL4, APOA1, APOA2, APOA4, APOA5, APOC1, APOC2, APOE, APOM, APOO, BIN1, BLK, CAV1, CDKN1C, CETP, CLU, COMMD1, CPT1A, CSK, CTDNEP1, CTSL, CYP4F2, DDHD2, DGAT1, DGAT2, DRD4, FABP3, GPIHBP1, GPLD1, INSIG1, ITGAV, KAT5, LDLR, LDLRAP1, LIPA, LIPC, LPL, LRPAP1, MFSD2A, MKKS, NFKBIA, NR1H2, NR1H3, PDX1, PIK3CG, PLA2G10, PLA2G15, PNPLA2, PNPLA3, PON1, PPARG, PSEN2, PTPN11, RXRA, SCARB1, SIRT1, SLC16A1, SMAD4, SNCA, SOAT1, SOAT2, SORL1, SPP1, SREBF1, SYK, TARDBP, TREM2, TSPO

Column: Supplementaryfile2.xlsx-Table_S18_Hit_Gene_Rank-Unnamed_1
Genes (50): ABCA1, ABCA2, ABCA3, ABCA5, ABCA7, ABCC8, ABCG1, AGT, ANGPTL4, APOA1, APOA4, APOA5, APOC1, APOE, APOM, APPL1, BIN1, CAV1, CETP, CIDEC, CLU, COMMD1, CPT1A, DDHD2, DGAT1, GPIHBP1, GPLD1, KAT5, LDLR, LDLRAP1, LIPA, LPL, LRPAP1, MFSD2A, NR1H2, NR1H3, PIK3CG, PLA2G15, PNPLA2, PNPLA3, PPARG, PSEN2, SCARB1, SIRT1, SMAD4, SNCA, SOAT1, SORL1, TREM2, TSPO

Column: Supplementaryfile2.xlsx-Table_S21_DEG_mouse-Unnamed_7
Genes (549): ABCG2, ABHD10, ABHD14B, ACACB, ACCS, ACTL10, ACTR6, ADAM9, ADORA2B, ALKBH3, AMER1, AMN1, ANKRD23, ANKRD28, ANKRD49, AP1G2, AP3M1, AP4E1, AP5M1, API5, APOE, ARHGAP12, ARHGAP27, ARHGEF15, ARHGEF39, ARID4B, ARMC3, ASCC3, ASF1A, ASF1B, ASPRV1, ATP13A4, AURKA, AZI2, B3GALT4, B4GALT1, BAG2, BAZ2B, BCL2A1, BCLAF1, BDP1, BGLAP, BHMT, BHMT2, BIRC5, BLM, BLOC1S3, BLOC1S5, BMP4, BMPR1A, BNIPL, BRIX1, BTBD3, BZW1, C11orf16, C1QTNF2, C1orf74, C4A, C4B, C5orf24, C6orf141, CACNB4, CACUL1, CARF, CBLC, CCDC125, CCDC160, CCDC171, CCL25, CCL28, CCNH, CCR5, CCSER2, CDADC1, CDC27, CDC42EP4, CDCA7L, CDH19, CDHR1, CDHR4, CDKN1A, CENPP, CEP164, CEP192, CEP55, CEP57, CES1, CFL2, CHM, CHST7, CILP2, CIMAP1C, CIRBP, CKS1B, CLEC12B, CLOCK, CLU, CMBL, CNTLN, COL23A1, COL5A2, COL6A3, COL7A1, COMMD3-BMI1, COMP, CPXM1, CRYBB3, CSGALNACT2, CSTL1, CTBS, CTDSPL2, CTPS2, CTRL, CTSH, CUL1, CUL4A, CWC22, CXADR, CYBB, CYP1B1, CYP2F1, CYP4B1, DBF4, DCAF17, DCDC2B, DCLRE1C, DCTN6, DDX10, DEPDC1B, DHX36, DIMT1, DLGAP5, DLX1, DMC1, DMD, DNAH11, DNTTIP2, DOCK11, DOCK6, DTX3L, EAF2, EAPP, EFCAB12, EIF3E, EIF4B, ENO4, EPS8L1, EVA1A, EXOSC8, EYA4, EZR, FAM186B, FAM76A, FAM76B, FANCM, FASTKD2, FBXL3, FBXO24, FCGR3A, FCGR3B, FETUB, FGF7, FGFBP3, FMNL2, FPGT, FUT7, FUZ, FYTTD1, G2E3, GABRA4, GABRR2, GAL3ST4, GAS1, GBGT1, GDPD2, GEMIN4, GFAP, GGACT, GJA1, GJD3, GLMN, GLRA1, GLRX2, GLT8D1, GNGT2, GNL2, GNMT, GPCPD1, GPR3, GPSM2, GRAP, GREM1, GSTA5, GSTCD, GTF2H1, GTF2H2, GTF2H3, GYPC, GYS2, GZMK, HAPLN1, HAUS6, HELLS, HIF3A, HLA-A, HLA-DMB, HMCN2, HMGB2, HOOK1, HSPA13, HTR1F, HYAL2, IAH1, IBSP, ID1, IDH2, IGSF5, IL23A, IL31RA, IMP4, IMPA1, IQCC, IRAK2, IRX2, ITGA2, ITGA8, ITGB2, ITPKB, IVD, JMJD1C, KANK1, KATNBL1, KBTBD8, KCNK5, KCP, KDM4C, KIAA0040, KIFC1, KLF6, KLHL24, KLHL28, KLHL5, KNOP1, KRI1, KRIT1, KRT15, KRT17, LACTB2, LATS1, LDLRAD4, LGALS8, LIN54, LRRC40, LRRC56, LSM10, LUM, LYPLAL1, LYRM9, LZTS2, MAN1A1, MAP3K6, MAP4K5, MAPDA, MAU2, MB, MBD4, MBIP, MBOAT1, MDM2, MDM4, MECR, MED6, MEIG1, METAP1D, METAP2, METTL18, METTL25, METTL4, MFSD11, MITD1, MKLN1, MKX, MOB1B, MOSPD2, MRAS, MRC2, MRPL1, MRPL32, MST1R, MTF2, MTRF1, MTX2, MYL3, MYLIP, MYO9A, MYSM1, MYT1, NAA15, NAMPT, NBN, NCAPD3, NCF2, NCKAP5, NDE1, NDOR1, NEIL3, NEK9, NFATC4, NHLRC2, NIM1K, NKAP, NODAL, NOL8, NPHP1, NPPA, NPR1, NQO1, NR2C2, NRG4, NUDT22, NUP43, NUP88, NUSAP1, OAZ3, OPRD1, OSM, OSR1, OXT, P2RX3, PAFAH2, PALMD, PARP10, PARP16, PAWR, PAX2, PAX4, PCDHA11, PCDHGB6, PCNA, PDGFRL, PDK1, PDS5A, PHF7, PIK3C2A, PKD2, PKN2, PKN3, PLA1A, PLCXD2, PNPT1, POLE3, POLR3F, POMC, POP4, POPDC2, PPEF1, PPP1R8, PRDM12, PRDM13, PRDM16, PRDM5, PRICKLE3, PRIM2, PRR11, PRRX2, PRSS50, PSCA, PTCD3, PTGER4, PTPN21, PUM2, PUS10, RAD18, RAD51AP1, RALGPS2, RAPGEF3, RARS2, RASSF7, RAX, RBBP9, RBL2, RBM11, RBM3, RBMX, RC3H2, RCBTB2, RCC1, REV1, RGL3, RGR, RGS9BP, RHBDF1, RHBDF2, RNF141, RNF168, ROR1, RPA2, RPL5, RPL7L1, RRM1, RSAD1, RSBN1, RTP2, RXFP2, SAV1, SBF2, SCAI, SCARF2, SCFD1, SCGB3A1, SCRN3, SEC22A, SECISBP2L, SEPSECS, SERHL2, SERPINA1, SF3B1, SGCB, SH3BP2, SH3PXD2B, SIPA1, SIX1, SIX5, SLC11A1, SLC12A8, SLC14A1, SLC14A2, SLC16A3, SLC16A5, SLC22A1, SLC25A36, SLC26A2, SLC26A7, SLC30A4, SLC30A5, SLC35A5, SLC38A6, SLC47A1, SMCO3, SNX13, SNX2, SOX17, SOX18, SP4, SP8, SPAG6, SPATA32, SPEF1, SPG7, SPMIP5, SS18, SSR3, ST7L, STAC, STAG1, STK38L, STON1, STRN3, STX12, STX17, SUZ12, SYNE2, SYTL2, TAF2, TAMM41, TASP1, TBC1D15, TCEA1, TCEANC, TCF12, TCIRG1, TCTA, TDRD3, TDRD9, TDRKH, TEX30, TFDP2, TG, TGDS, THOC2, TICAM2, TIPARP, TIPE2, TM4SF5, TMCC3, TNFRSF11B, TOMM22, TOPBP1, TRAF7, TRAT1, TRDMT1, TRIM21, TRIM23, TRIM47, TRMU, TRPM1, TSLP, TTC22, TUBB1, TWF1, UBXN7, UCP3, UFM1, USP1, USP53, VPS36, VPS54, WDR20, WDR5B, WDR73, WRN, XRCC6, YOD1, ZAR1L, ZBTB1, ZC3H7A, ZFP28, ZFP37, ZHX1, ZIC2, ZIC4, ZIC5, ZMYM5, ZMYND11, ZNF106, ZNF112, ZNF146, ZNF207, ZNF248, ZNF25, ZNF266, ZNF280C, ZNF382, ZNF423, ZNF443, ZNF445, ZNF507, ZNF541, ZNF654, ZNF705A, ZNF711, ZNF778, ZNF8, ZNF830, ZNF846, ZNF879, ZPLD1, ZRANB3, ZSCAN26

Column: Supplementaryfile2.xlsx-Table_S22_Dock-Unnamed_11; Supplementaryfile2.xlsx-Table_S22_Dock-Unnamed_24
Genes (5): APOA1, APOC1, APOE, LDLR, SIRT1
